Source: Rummagene, which extracts columns of genes from supplementary tables. Genes are given as human symbols even where the study used another organism, and not in the table's order.

Genes (8): ATP5PF, F10, F2, F3, F5, F7, F8, F9
Column: CMMM2021-5595180.nxml--Unnamed_0
Caption: the (mean) and the standard deviation value (Std) have been extracted from the results. **Table 3**  The comparison achievements between the suggested ATEO algorithm and the other compared algorithms on the CEC2020F1StdF2F3F4F5F6F7F8F9F10

Paper: PMC8592754
